Paper: PMC10625987
Gene lists read by software from the paper's tables and supplementary files (Rummagene). Names were converted to human gene symbols, whatever the organism studied; row order is not kept.

Column: 41598_2023_Article_46508.nxml--Immune_cell
Caption: the relationship between PPIA expression and biomarkers of immune cells. As presented in Table **2**  Correlation analysis between PPIA and biomarkers of immune cells in GC performed by GEPIA databaseB cellCD79ACD8+ T cellCD8BCD4+ T cellM1 macrophageIRF5PTGS2M2 macrophageVSIG4MS4A4ANeutrophilITGAMCCR7Dendritic cellHLA-DQB1HLA-DRAHLA-DPA1CD1CNRP1ITGAX
Genes (16): CD79A, MS4A4A, VSIG4, IRF5, ITGAM, CD4, CCR7, HLA-DQB1, CD8B, HLA-DRA, CD8A, NRP1, PTGS2, ITGAX, CD1C, HLA-DPA1
